Paper: PMC12494685
Gene lists read by software from the paper's tables and supplementary files (Rummagene). Names were converted to human gene symbols, whatever the organism studied; row order is not kept.

Column: 41523_2025_826_MOESM2_ESM.xlsx-SD2-Supplementary_Data_2_Association_results_for_overall_breast_cancer_by_mask_in_MWS_24_507_controls_12_695_cases
Genes (12): MUTYH, THUMPD2, RAD51C, ZMYM5, TUFT1, BRCA2, CHEK2, ATM, PALB2, MAGEC3, BRCA1, NUDT9

Column: 41523_2025_826_MOESM2_ESM.xlsx-SD2-Unnamed_4
Genes (19): PLCL1, FCGR1A, TTN, BICDL2, PIGN, TAF11L9, HRK, BPIFB4, MYO16, CCDC24, SP110, ZDHHC17, FOXD4, TTC36, SECISBP2L, SWAP70, LIMCH1, HMCN2, GATAD2B

Column: 41523_2025_826_MOESM2_ESM.xlsx-SD2-Unnamed_8
Genes (35): SUSD1, TMEM270, TTN, CHEK2, VAMP5, ZDHHC17, PALB2, TTC36, NLRP2, TAS2R42, RABGEF1, NABP1, CD163, FOXO4, LOX, KATNAL2, BRCA2, TMLHE, HRK, ARPC2, TPSB2, HEPACAM2, SDHB, PIGN, C12orf76, WFDC13, WWTR1, HOXA2, PMS1, SPATA25, A3GALT2, SLC25A28, SLC10A2, TMEM177, MAGEC3

Column: 41523_2025_826_MOESM2_ESM.xlsx-SD2-Unnamed_12
Genes (14): ZMYM5, COP1, MAP3K1, MAGEC3, STK39, THUMPD2, BRCA2, PALB2, TUFT1, CHEK2, KIT, BRCA1, ATM, KLHL32

Column: 41523_2025_826_MOESM2_ESM.xlsx-SD2-Unnamed_17
Genes (62): SUSD1, ZMYM5, TMEM270, MYO16, TPSB2, SP110, NLRP2, TAS2R42, A3GALT2, VAMP5, HMCN2, TMLHE, FOXO4, ARPC2, HOXA2, NUDT9, TTN, BICDL2, THUMPD2, WFDC13, PALB2, SLC10A2, MAGEC3, FOXD4, MAP3K1, TTC36, MUTYH, SPATA25, SECISBP2L, SWAP70, LOX, TUFT1, RABGEF1, NABP1, CD163, GATAD2B, LIMCH1, WWTR1, TMEM177, TAF11L9, PIGN, BRCA1, CCDC24, STK39, BRCA2, SLC25A28, SDHB, KLHL32, C12orf76, FCGR1A, HEPACAM2, ATM, COP1, CHEK2, ZDHHC17, KATNAL2, PMS1, RAD51C, PLCL1, HRK, BPIFB4, KIT

Column: 41523_2025_826_MOESM2_ESM.xlsx-SD3-Supplementary_Data_3_Association_results_for_PTVs_and_overall_breast_cancer_in_MWS_and_meta-analysis_of_MWS_BCAC_UKB_All_of_Us_and_MGB
Genes (18): HERC2, USP28, MAP3K1, S100A4, ZFYVE19, ATRIP, BARD1, ATM, KLC4, PALB2, CFAP126, LZTR1, NOXA1, BRCA2, BRCA1, LRRC14B, NIM1K, CHEK2

Column: 41523_2025_826_MOESM2_ESM.xlsx-SD4-Supplementary_Data_4_Association_results_for_rare_missense_variants_and_overall_breast_cancer_in_MWS_and_meta-analysis_of_MWS_BCAC_UKB_All_of_Us_and_MGB
Genes (24): GABRG3, CHEK2, CLIC6, RPP21, CCDC59, ATM, TRAPPC2L, ACTL8, TRIM13, FZD5, RFLNB, UGT2B11, CILK1, CTSZ, FGF17, RNF41, SMAD2, ADH1B, HCN2, SAMHD1, ADSS2, ZNF688, SOSTDC1, TMEM221

Column: 41523_2025_826_MOESM2_ESM.xlsx-SD7-Supplementary_Data_7_Association_results_for_PTVs_and_overall_breast_cancer_in_MWS_and_meta-analysis_of_MWS_BCAC_UKB_All_of_Us_MGB_and_FinnGen
Genes (8): NTHL1, LZTR1, ARHGEF38, TBPL2, PALB2, PLEKHH3, CHEK2, BRCA2

Column: 41523_2025_826_MOESM2_ESM.xlsx-SD8-Supplementary_Data_8_Association_results_in_MWS_for_PTVs_and_breast_cancer_before_and_after_age_55_compared_to_all_controls
Genes (9): EYS, BRCA2, IPO4, MED23, PALB2, ALPK1, BRCA1, DCT, CHEK2

Column: 41523_2025_826_MOESM2_ESM.xlsx-SD9-Supplementary_Data_9_Association_results_in_MWS_for_rare_missense_variants_and_breast_cancer_before_and_after_age_55_compared_to_all_controls
Genes (40): DDO, SP110, PRDX3, NANP, TTN, KCNH5, SNX11, KCND3, C1QTNF4, ARID5A, SLC6A12, BTK, PRXL2A, DDX51, OR13C9, GPR27, COX18, FOXD4, SPG11, KLK9, HS3ST3B1, FAIM, HEPACAM2, BHLHE41, BLTP2, ZSCAN32, PRAMEF14, SDHB, PIKFYVE, BICDL2, GATAD2B, KPNA7, HRK, EDDM3A, SNRPB, LDHB, TOR1AIP2, MYO16, EP300, RD3L

Column: 41523_2025_826_MOESM2_ESM.xlsx-SD10-Supplementary_Data_10_Association_results_in_MWS_for_PTVs_and_CADD_missense_variants_and_breast_cancer_before_and_after_age_55_compared_to_all_controls
Genes (40): PALB2, TTN, NDUFA12, SAMTOR, HEPACAM2, GNL2, RABGEF1, KATNAL2, SLC10A2, TTC36, RAX2, CHEK2, YIPF6, FAIM, PLAGL1, BDH2, LOXL2, PECAM1, LOX, NANP, KLF17, PRC1, TAS2R42, CD163, RHBDL1, WFS1, TMEM270, LNX1, TM9SF3, BHLHE41, BRCA2, DTX2, VAMP5, SDHB, BRCA1, CCSER2, HRK, RD3, WWTR1, OR11H1

Column: 41523_2025_826_MOESM2_ESM.xlsx-SD12-Supplementary_Data_12_Association_results_in_MWS_for_PTVs_and_screen-_and_interval-detected_breast_cancer_compared_to_all_controls
Genes (13): NDUFS3, BRCA2, CEP55, TSPAN33, SERPINB12, RAD51C, TIMD4, DNMT3A, PALB2, RBL1, BRCA1, METAP1D, SACK1E

Column: 41523_2025_826_MOESM2_ESM.xlsx-SD13-Supplementary_Data_13_Association_results_in_MWS_for_rare_missense_variants_and_screen-_and_interval-detected_breast_cancer_compared_to_all_controls
Genes (33): TSPAN10, OR10D3, SLC10A3, TAF11L9, GPKOW, OTOL1, FST, GLYATL3, CLEC2B, ENTPD1, NCAPG, TTN, CASP4, ZNF683, SLC40A1, LPIN2, DBNDD1, ZNF572, HEPACAM2, LSP1, IDO1, SLC12A2, TMEM186, BECN1, GAL, SMARCAD1, MRE11, HRK, DLGAP3, ARHGAP36, CD2BP2, ZNF226, GOLGA8O

Column: 41523_2025_826_MOESM2_ESM.xlsx-SD16-Supplementary_Data_16_Association_results_in_MWS_for_PTVs_and_breast_cancer_among_women_with_or_without_family_history_compared_to_controls
Genes (7): ALPK1, CHEK2, SMIM1, BRCA2, BRCA1, ASAH2, PALB2

Column: 41523_2025_826_MOESM2_ESM.xlsx-SD21-Unnamed_6
Genes (29): SOSTDC1, PPM1E, GRIN2C, UGT2B11, HCN2, SAMHD1, RPP21, CTSZ, CHEK2, RFLNB, ZNF688, TRAPPC2L, CILK1, CRABP2, SLC66A1, SEPHS2, GABRG3, ADSS2, CLIC6, TRIM13, RNF41, TMEM221, ATP6V1B1, ACTL8, FGF17, CCDC59, SMAD2, FZD5, ATM

Column: 41523_2025_826_MOESM2_ESM.xlsx-SD21-Unnamed_12
Genes (32): EXOC4, ADSS2, IMPG2, ACSS1, ATM, ZFYVE19, BRCA2, BRCA1, SOSTDC1, LRP1B, GLIS3, CDX1, OR9Q2, MAK, PPP1R3B, EQTN, SPINT1, FZD5, ZNF534, MASTL, UGT2B11, GBP2, MRPL27, SAMHD1, MAD2L1BP, KLHL32, FASTKD3, GTSE1, TRIM13, CHEK2, PALB2, FYRD1

Column: 41523_2025_826_MOESM2_ESM.xlsx-SD21-Unnamed_18
Genes (26): LRRC14B, BARD1, ADCY7, WWP2, BRCA2, CFAP126, ATM, NOXA1, DSP, ATRIP, CDX1, TGS1, ADSS2, ZFYVE19, CUL9, DCLK1, LZTR1, PALB2, SEMA4B, TRPM4, MAP3K1, RTEL1, CLDN4, BRCA1, STX3, CHEK2

Column: 41523_2025_826_MOESM2_ESM.xlsx-SD22-Supplementary_Data_22_Association_results_for_overall_breast_cancer_by_mask_in_MWS_including_carcinoma_in_situ_among_cases_24_507_controls_13_665_cases
Genes (10): THUMPD2, PALB2, ATM, NUDT9, RAD51C, BRCA2, ZMYM5, BRCA1, OC90, CHEK2

Column: 41523_2025_826_MOESM2_ESM.xlsx-SD22-Unnamed_4
Genes (21): TTN, ZDHHC17, GRAP, LIMCH1, EXT1, GATAD2B, PIGN, ARID5A, FOXD4, HMCN2, MLIP, CSF2RB, TTC36, SLC6A12, PLCL1, SECISBP2L, MYO16, SWAP70, BICDL2, SDHB, FOXO4

Column: 41523_2025_826_MOESM2_ESM.xlsx-SD22-Unnamed_8
Genes (29): KIAA0586, HRK, TPSB2, TMEM270, ARPC2, HOXA2, KATNAL2, TTC36, OR10H3, PIGN, WWTR1, RABGEF1, SLC10A2, SDHB, VAMP5, HEPACAM2, FOXO4, WFDC13, PALB2, TTN, SYNJ2, TAS2R42, CD163, CHEK2, SPATA25, ZDHHC17, NDUFA12, BRCA2, NLRP2

Column: 41523_2025_826_MOESM2_ESM.xlsx-SD22-Unnamed_12
Genes (16): BRCA2, ZMYM5, TUFT1, ATM, MAP3K1, SLC35E3, CHEK2, KIT, BRCA1, THUMPD2, LMBRD2, OPN3, SQOR, PALB2, HHEX, OC90
